Paper: PMC9410508
Gene lists read by software from the paper's tables and supplementary files (Rummagene). Names were converted to human gene symbols, whatever the organism studied; row order is not kept.

Column: life-12-01284.nxml--Node
Caption: network. The most influential nodes in the network were GRK5, CXCR4, SYK, and STAT3 (**Table 2**)  Top 15 High-Importance Nodes from the HIF1α/Cytoskeletal Changes Network, as identified by BONITA †GRK5CXCR4SYKSTAT3PLCG2CD19PDPK1BLNKMTORCSNK2BPRKCGPHLPP1MAP2K2LSP1
Genes (14): CXCR4, CD19, PLCG2, CSNK2B, PDPK1, PHLPP1, LSP1, PRKCG, MTOR, MAP2K2, GRK5, BLNK, STAT3, SYK
